Paper: PMC10880239
Source: Rummagene, which extracts columns of genes from supplementary tables. Genes are given as human symbols even where the study used another organism, and not in the table's order.

Column: 12943_2024_1954_MOESM3_ESM.xlsx-Selected_WES_mutations-Gene
Genes (24): ALK AXL CASP8 CDKN2A CSMD3 DMD DNAH5 FAT1 FGFR4 FLG KMT2D LRP1B MUC16 NOTCH1 NSD1 PCLO PKHD1L1 RET ROS1 RYR2 SYNE1 TP53 TTN USH2A

Column: 12943_2024_1954_MOESM4_ESM.xlsx-GeneSignatures-https_maayanlab_cloud_Harmonizome_gene_set_Signaling_by_FGFR_Reactome_Pathways
Genes (160): ADCY1 ADCY2 ADCY3 ADCY4 ADCY5 ADCY6 ADCY7 ADCY8 ADCY9 AGO1 AGO2 AGO3 AGO4 AKT1 AKT1S1 AKT2 AKT3 BAD BRAF BTC CALM1 CAMK4 CASP9 CBL CD19 CD28 CD80 CD86 CDK1 CDKN1A CDKN1B CHUK CREB1 EGF EGFR ERBB2 ERBB3 ERBB4 EREG FGF1 FGF10 FGF16 FGF17 FGF18 FGF19 FGF2 FGF20 FGF22 FGF23 FGF3 FGF4 FGF5 FGF6 FGF7 FGF8 FGF9 FGFR1 FGFR2 FGFR3 FGFR4 FOXO1 FOXO3 FOXO4 FRS2 FRS3 FYN GAB1 GRB2 GRK2 GSK3A GSK3B HBEGF HRAS IL17RD IL6 IL6R IL6ST IRS1 IRS2 ITPR1 ITPR2 ITPR3 JAK1 JAK2 KIT KITLG KL KLB KRAS LCK MAP2K1 MAP2K2 MAPK1 MAPK3 MAPKAP1 MDM2 MKNK1 MLST8 MOV10 MTOR NR4A1 NRAS NRG1 NRG2 NRG3 NRG4 PDE1A PDE1B PDE1C PDGFA PDGFB PDGFRA PDGFRB PDPK1 PHLPP1 PHLPP2 PIK3CA PIK3CB PIK3CD PIK3R1 PIK3R2 PIK3R3 PLCG1 PPP2CA PPP2CB PPP2R1A PRKACA PRKACB PRKACG PRKAR1A PRKAR1B PRKAR2A PRKAR2B PRKCA PRKCD PRKCE PRKCG PTEN PTPN11 RAF1 RICTOR RPS27A RPS6KB2 SHC1 SOS1 SPRY2 SRC THEM4 TNRC6A TNRC6B TNRC6C TRAT1 TRIB3 TSC2 TYK2 UBA52 UBB UBC VAV1 YWHAB

Column: 12943_2024_1954_MOESM4_ESM.xlsx-GeneSignatures-https_doi_org_10_1186_s12943-022-01646-1
Genes (164): ACADVL ACOT7 ADGRL2 ADIRF AHNAK2 ASPH ATP2B4 BAIAP2L1 BIRC5 BLM BLMH C19orf33 CAB39 CALB2 CCDC34 CCDC80 CCNA2 CCNB1 CCNB2 CCP110 CD44 CDC20 CDCA2 CDCA8 CDK1 CHEK1 CILK1 CORO2B CPAP CPEB4 DCP2 DDIT4 DEPDC1B DGKA DLK2 DVL1 DYNLT3 EHBP1 EIF5 ERCC1 FADD FGFBP1 FKBP1A FOXM1 FSCN1 FXYD5 GABBR2 GINS1 GPR153 GPSM2 GTSE1 HMGA1 HMGB2 HMGB3 HMGN3 IDS IFT56 INTU ITGB4 ITPR3 JUP KCNK2 KIF15 KIF20B KIF2C KIFC1 LAMA3 LAMB3 LAT2 LDHA LIG1 LIN52 LYPLA1 MAP3K3 MAPK13 MAPK6 MBNL3 MCM10 MCM3 MCM7 MICAL1 MMP1 MND1 MNS1 MPV17 MSN MSRB3 MTF2 MTUS1 MYBL2 NCAPD2 NCEH1 NEDD9 NFIB NT5E NUAK1 NUF2 NUP43 PDE2A PDE7A PEG10 PIGS PINK1 PITPNC1 PKD2 PKP4 PLEK2 PLEKHB2 PLEKHG5 PLIN3 PLK1 POMP PPT1 PRDM11 PRELID2 PTAFR PTK6 PXMP2 RAB11A RAB3B RAC2 RAD51AP1 RALB RBBP4 RCCD1 RNF149 S100A10 S100A11 SCARA3 SEC14L1 SEMA3D SERPINE2 SH3BGRL3 SH3KBP1 SHANK2 SHC1 SLC35B4 SQSTM1 STMN1 STRAP TACC3 TCF7L1 TIMELESS TIMP1 TK1 TMBIM1 TMSB10 TNNT1 TPGS2 TPX2 TRIM29 TROAP TRPS1 TYMS UBE2H UBE2R2 USP1 USP31 VAT1 WDR90 WNT7B ZC2HC1A ZNF185 ZNF704

Column: 12943_2024_1954_MOESM4_ESM.xlsx-GeneSignatures-https_doi_org_10_1016_j_cell_2017_10_044
Genes (99): ACKR3 ACTN1 ANXA5 ANXA8L1 APP ARPC1B BMP1 C1S CALU CAV1 CAVIN3 CD63 CD99 CDH13 COL17A1 COL1A1 COL4A2 COL5A2 COPB2 CXCL14 DHRS7 DKK3 DSG2 ECM1 EMP3 ESYT1 EXT2 F3 FHL2 FKBP9 FRMD6 FSTL1 FSTL3 GALNT2 GJA1 GSDME HERPUD1 HTRA1 IGFBP3 IGFBP7 IL32 INHBA ITGA5 ITGA6 ITGB1 ITGB6 LAMA3 LAMB3 LAMC2 LGALS1 LTBP1 MAGED1 MAGED2 MFAP2 MMP1 MMP10 MMP2 MPZL1 MT2A MYH9 NAGK NMRK1 OCIAD2 P3H2 P4HA2 PDLIM7 PDPN PLAU PLOD2 PLOD3 PRSS23 PSAP PSMD2 PTHLH PTK7 RABAC1 SEC13 SEMA3C SERINC1 SERPINE1 SERPINE2 SERPINH1 SLC38A5 SLC39A14 SLC7A8 STON2 TAGLN TAX1BP3 TGFBI THBS1 TIMP3 TMED9 TNC TNFRSF12A TNFRSF6B TPM1 TPM4 TPST1 VIM

Column: 12943_2024_1954_MOESM4_ESM.xlsx-GeneSignatures-https_doi_org_10_1038_s41598-020-60707-x
Genes (44): ACVRL1 ADAM12 ADGRA2 ANXA6 ATP10A CALD1 CDH2 CMTM3 CNRIP1 COL1A1 COL1A2 COL3A1 COL5A1 COL5A2 COL6A1 COL6A2 COL6A3 DAB2 DACT1 EMILIN1 FAP FN1 FSTL1 FYN GLT8D2 GNAI2 HLX LAMA4 LIX1L NID2 OLFML2B OLFML3 PCOLCE PDGFRB PMP22 POSTN SPARC ST3GAL2 SYT11 TIMP2 VCAN VIM ZEB2 ZNF469

Column: 12943_2024_1954_MOESM4_ESM.xlsx-GeneSignatures-https_doi_org_10_1038_s41598-020-60707-x_1
Genes (38): A2ML1 ABLIM1 C1orf116 CDH1 CDS1 CERS3 DSC3 DSG3 DSP EPHA1 EPN3 ERBB3 ESRP1 ESRP2 EVPL GRHL1 GRHL2 GRHL3 HAS3 IRF6 JUP KLF5 KRT6A LAD1 MAL2 MAP7 MARVELD3 OVOL1 PERP PKP1 PPL PRRG4 RAB25 SACK1B SERPINB5 TRIM29 TTC22 ZNF750

Column: 12943_2024_1954_MOESM4_ESM.xlsx-GeneSignatures-https_doi_org_10_1371_journal_pcbi_1010604
Genes (157): ACTL6A ADSL AMD1 ANP32B ANP32E ATAD2 AURKB BAZ1B BRCA1 BRIP1 BUB1 BUB1B BUB3 CACYBP CCNA2 CCNB1 CCNB2 CDC20 CDC45 CDCA8 CDK1 CENPF CENPH CEP85 CHAF1A CHAF1B CHEK1 CHRAC1 CKAP5 CPSF3 CSE1L DCK DCTPP1 DDX20 DHFR DNAJC9 DNMT1 DTL DUT EED EXOSC10 EXOSC2 EXOSC8 EXOSC9 EZH2 FANCI FEN1 FIGNL1 FIRRM GINS1 GINS2 GINS3 GINS4 GMPS HAT1 HCFC1 HELLS HMGB2 HPRT1 INCENP KDM1A KIF11 KIF15 KIF22 KIF2C KIF4A KNL1 KPNA2 KPNB1 LIG1 LIN54 MAD2L1 MCM2 MCM3 MCM4 MCM5 MCM6 MCM7 MCMBP MIS18A MKI67 MSH2 MSH6 MTHFD1 NAA15 NASP NCAPD2 NCAPD3 NCAPG NCAPH NDC80 NUF2 NUSAP1 ORC6 PA2G4 PAICS PCLAF PCNA PDS5A PHF6 POLA1 POLA2 POLE2 POLE3 PPM1G PPP1R8 PRIM1 PRIM2 PTTG1 RACGAP1 RANBP1 RFC1 RFC2 RFC3 RFC4 RFC5 RIF1 RMI1 RNASEH2A RPA1 RPA2 RPA3 RRM1 RRM2 SAAL1 SCAF4 SF1 SHCBP1 SIN3A SLBP SMC1A SMC2 SMC3 SMC4 SMNDC1 SSRP1 STMN1 SUPT16H SUZ12 TACC3 THAP12 TIMELESS TMPO TOP2A TYMS UBE2I UBE2T UBR7 UHRF1 USP1 VBP1 VRK1 WDCP WDHD1 WDR76 XPO1 XRCC3

Column: 12943_2024_1954_MOESM4_ESM.xlsx-GeneSignatures-https_doi_org_10_1158_1535-7163_MCT-17-0733
Genes (693): ABCC6 ABI1 ABI3 ABL1 ABL2 ACKR3 ACSL3 ACSL6 ACVR1B ACVR2A ADAMTS12 ADCY8 AFDN AFF1 AFF3 AFF4 AGTR1 AIP AJUBA AKAP9 AKT1 AKT2 AKT3 ALDH2 ALK ALLC AMER1 ANO1 ANO4 APC AR ARAF ARHGAP26 ARHGAP35 ARHGEF12 ARID1A ARID1B ARID2 ARID3A ARID3B ARID4A ARID4B ARID5B ARNT ASPSCR1 ASXL1 ASXL3 ATF1 ATIC ATM ATR ATRX AURKA AXIN2 B2M BAP1 BCL10 BCL11A BCL11B BCL2 BCL6 BCL7A BCL9 BCOR BCR BIRC2 BIRC3 BLM BRAF BRCA1 BRCA2 BRD3 BRD4 BRIP1 BRWD3 BTG1 BUB1B C1QL2 C6 CALML3 CANT1 CARD11 CARS1 CASP8 CBARP CBFA2T3 CBL CBLB CCDC6 CCNB1IP1 CCND1 CCND2 CCND3 CCNE1 CD74 CDC73 CDH1 CDH10 CDH11 CDH12 CDH6 CDK12 CDK2AP2 CDK4 CDK6 CDK8 CDKN1A CDKN1B CDKN2A CDKN2B CDKN2C CDKN2D CDX2 CEP43 CHCHD7 CHD5 CHD6 CHEK2 CHIC2 CHN1 CIC CIITA CLP1 CLSTN2 CLTC CMC4 CMTM8 CNPY3 CNTNAP2 CNTNAP5 CNTRL COL1A1 COL1A2 COL22A1 CPXCR1 CREB1 CREB3L1 CREB3L2 CREBBP CRKL CRTC1 CRTC3 CSF1R CSMD3 CTCF CTNNB1 CYLD CYP1B1 DAXX DDB2 DDX10 DDX3X DDX6 DEK DICER1 DNMT3A DOK6 EBF1 EGFR ELF3 ELF4 ELK4 ELL ELN EML4 EP300 EPCAM EPHA1 EPHA10 EPHA2 EPHA3 EPHA5 EPHA6 EPHA8 EPHB6 EPPK1 EPS15 ERBB2 ERBB3 ERBB4 ERC1 ERCC2 ERCC3 ERCC4 ERCC5 ERG ETV1 ETV4 ETV5 ETV6 EWSR1 EXT1 EXT2 EYA1 EZH2 FAAH2 FAM135B FAM222B FANCA FANCC FANCD2 FANCG FAS FAT1 FBXO11 FBXW7 FCGR2B FCRL4 FEV FGF23 FGFR1 FGFR2 FGFR3 FGFR4 FH FHIT FHL1 FIP1L1 FKBP9 FLI1 FLT1 FLT3 FLT4 FNBP1 FOLR1 FOXA1 FOXO1 FOXO3 FOXO4 FOXP1 FUBP1 FUS GAB1 GABRB3 GALNT3 GAS7 GATA2 GATA3 GLMN GMPS GNAQ GNAS GOLGA5 GOPC GPC3 GPHN GPR174 GRB2 GRM8 GUCY1A2 H1-2 H2BC5 H3-5 H4C5 H4C8 H4C9 HECW1 HERPUD1 HEY1 HGF HIP1 HIPK4 HLA-A HLA-B HLF HNF1A HNRNPA2B1 HOOK3 HOXA11 HOXC11 HOXC13 HOXD13 HRAS HSD17B3 HSD3B2 HSP90AA1 HSP90AB1 IDH1 IGF1R IKBKE IKZF1 IL32 IL6 IL6R IL6ST IL7R IRF4 IRF6 ITK JAK1 JAK2 JAK3 JAZF1 KAT6A KAT6B KCNA6 KCNT2 KCTD8 KDM5A KDM5C KDM6A KDR KEAP1 KIAA1549 KIF1B KIT KL KLF6 KMT2A KMT2B KMT2C KMT2D KNL1 KRAS KTN1 LBP LCK LCP1 LHFPL6 LIFR LILRB1 LIN28B LINGO2 LMO1 LPP LRFN5 LRP5 LRRK2 LRRTM1 LTBP2 LTBP3 MAF MAFA MAFB MAGEC1 MAGEC2 MAGEL2 MALT1 MAML2 MAP2K1 MAP2K2 MAP2K4 MAP3K1 MAP3K3 MAP3K4 MAP3K6 MAP3K8 MAPK1 MAPK8IP1 MAX MCL1 MDM2 MDM4 MECOM MED1 MED12 MEF2C MEN1 MET MITF MLH1 MLLT1 MLLT10 MLLT11 MLLT6 MN1 MNX1 MPL MRE11 MRTFA MS4A14 MSH2 MSH6 MSI2 MSN MTCP1 MTOR MTUS2 MUTYH MYB MYC MYCL MYCN MYD88 MYH11 MYH9 NACA NALF1 NAT1 NAV3 NBN NCKIPSD NCOA1 NCOA2 NCOA4 NCOR1 NETO2 NF1 NF2 NFE2L2 NFE2L3 NFIB NFKB2 NIN NKX2-1 NONO NOTCH1 NOTCH2 NOTCH3 NOTCH4 NPM1 NR4A3 NRAS NRK NSD1 NSD2 NSD3 NTM NTRK1 NTRK2 NTRK3 NUDT11 NUDT14 NUMA1 NUP214 NUP98 NUTM1 OGG1 OLIG2 OMD OPTN OR2M2 OR2T12 OR4C15 OR4M2 OR56A1 OR5L2 OR8H2 OR8K1 P3R3URF-PIK3R3 PABPC5 PAK5 PALB2 PALLD PATZ1 PAX2 PAX3 PAX5 PAX6 PAX7 PBRM1 PBX1 PCDH15 PCM1 PCSK7 PDE4DIP PDGFB PDGFRA PDGFRB PDK1 PDPK1 PEG3 PER1 PHF6 PHOX2B PICALM PIK3AP1 PIK3C2A PIK3C2B PIK3C2G PIK3CA PIK3CB PIK3CD PIK3CG PIK3IP1 PIK3R1 PIK3R2 PIK3R3 PIK3R4 PIK3R5 PIK3R6 PIM1 PKHD1L1 PKP4 PLAG1 PLK1 PLSCR1 PML PMS1 PMS2 POLQ POM121L12 POTEC POTEG POU5F1 PPFIA1 PPP1R9A PPP2R1A PRAMEF11 PRB4 PRCC PRDM1 PRDM16 PRDM9 PRF1 PRIM2 PRKAR1A PRKDC PROKR2 PRRX1 PRSS1 PRX PSG8 PSIP1 PTCH1 PTEN PTK2 PTK2B PTPN11 PTPRD PTPRJ PTPRK PTPRM PTPRO PTPRS PTPRT RABEP1 RAC1 RAD21 RAD51B RAF1 RALGDS RANBP17 RAP1GDS1 RARA RASA1 RB1 RBM15 RECQL4 REG1A REL RET RFLNA RGS17 RHOA RICTOR RIMS2 RNASEL ROS1 RPL22 RPN1 RPTOR RRM1 RUFY1 RUNX1 RUNX1T1 SARDH SBDS SDHAF2 SDHC SEMA5A SEPTIN5 SEPTIN6 SEPTIN9 SET SETBP1 SETD2 SETDB1 SF3B1 SF3B2 SH3GL1 SHC1 SHC2 SHC3 SI SIN3A SLC2A13 SLITRK3 SMAD2 SMAD3 SMAD4 SMARCA4 SMARCB1 SMC1A SMC3 SMO SNAI1 SNX29 SOCS3 SOX17 SOX2 SOX9 SPECC1 SPEN SPOP SRC SRD5A2 SRGAP3 SRSF2 SS18 SS18L1 SSX1 STAG2 STAT1 STAT2 STAT3 STAT4 STAT5A STAT5B STAT6 STEAP4 STIL STK11 STX11 STXBP2 STYK1 SUFU SUZ12 SYK SYNE1 TAF1 TAF15 TAL1 TBL1XR1 TBX3 TCEA1 TCF12 TCF3 TCF4 TCL1A TENT5C TERT TET1 TET2 TFE3 TFEB TFG TFPT TFRC TGFBR2 THRAP3 THSD7A TLR4 TLX1 TLX3 TMEM243 TNFAIP3 TOP1 TOP2A TP53 TP63 TPM3 TPR TRIM24 TRIM27 TRIM33 TRIP11 TSC1 TSC2 TSHR TSHZ2 TSHZ3 TTL TYK2 U2AF1 UNC13D USH2A USP6 USP9X VEZF1 VHL VN1R4 WDR36 WIPF2 WRN WT1 XPA XPC XPO1 YWHAE ZBTB16 ZFHX4 ZMYM2 ZNF331 ZNF384 ZNF521 ZNF572 ZNF668 ZNF750 ZNF804B ZNF823 ZNF99 ZRSR2

Column: 12943_2024_1954_MOESM4_ESM.xlsx-GeneSignatures-https_www_gsea-msigdb_org_gsea_msigdb_human_geneset_CROMER_METASTASIS_DN_html_keywords_hnscc
Genes (77): ACTA1 ADIRF AFG3L2 ALDH4A1 ALDOA ATP5F1A ATP5F1D BAIAP2 BMP1 CAV1 CAV2 CEBPZ CELSR1 CKB COL17A1 CUL1 DDB2 DTX2 DUSP7 EIF3K EPAS1 FLAD1 FLNB FXYD3 GJB3 GSTP1 HSPA2 IGSF3 IMPA2 ITGA3 ITGB4 JUP KLF5 KLK10 LAD1 LMNA MALL MAST4 MBD2 MINK1 MRPS12 NCK1 NOP16 NOP2 PA2G4 PFKP PHLDA2 PKP1 PLEC PPP4C PRODH PRSS3 PSMD8 RAB31 S100A11 SDC4 SERPINB5 SH3GL1 SLC20A2 SMTN ST6GALNAC2 SVIL TICAM1 TMEM183A TNFRSF10B TNNT3 TOP6BL TP63 TPBG TRIM16 TRIM29 TTLL12 TUBA4A UBE2M UBE3C VDAC3 VSNL1

Column: 12943_2024_1954_MOESM4_ESM.xlsx-GeneSignatures-https_www_gsea-msigdb_org_gsea_msigdb_human_geneset_CROMER_METASTASIS_UP_html_keywords_hnscc
Genes (72): ACVR1B ARHGDIB ATRX BEX4 BMI1 BUB3 C5orf15 CCND3 CD164 CD46 CDH11 CELSR1 CNN3 CNOT2 CTNNB1 CXCL8 CXCR4 DEK DEPP1 DYRK1A EID1 ENPP2 FADS1 FADS2 FCGRT FERMT2 GABBR1 GANAB GHRH GNS GPR107 HSF2 ID2 KDM5C KIFAP3 MAGED1 MAGED2 MDC1 MFAP3 MFGE8 MICB MTMR2 NFYC PARP1 PGRMC1 PLCG1 PPID PPIH PPT1 PRB2 PSMB9 PTPRK SH3BGRL SH3BP5 SLC25A36 SLC2A3 SLC30A1 SMC1A SPG11 TBCE TCF12 TFAP2C TMEM109 TMEM123 TMEM63A TSC22D3 TUBB2B UBXN4 WAS XPO1 ZBED1 ZFC3H1

Column: 12943_2024_1954_MOESM4_ESM.xlsx-GeneSignatures-https_www_gsea-msigdb_org_gsea_msigdb_human_geneset_CROMER_TUMORIGENESIS_DN_html_keywords_hnscc
Genes (49): ADH7 ALDH3A1 ALDH9A1 APOD AQP3 CEACAM1 CEACAM5 CEACAM6 CLEC3B CLU COX6A2 ECM1 EMP1 FHL1 GMDS GNE HLA-DQB1 HOPX IL1RN KRT13 KRT15 KRT4 MAL MSMB MUC1 MUC4 MYH11 MYH2 MYL1 NBEAL2 NUCB2 PGD PLA2G2A PPL PSCA PTGDS PTN S100P SCEL SELENBP1 SFRP1 SLN SLURP1 SMAGP SPINK5 TFF3 TGM3 UGT1A4 ZNF185

Column: 12943_2024_1954_MOESM4_ESM.xlsx-GeneSignatures-https_www_gsea-msigdb_org_gsea_msigdb_human_geneset_CROMER_TUMORIGENESIS_UP_html_keywords_hnscc
Genes (57): ACTN1 APOBEC3B BMP1 CCL3 CHST2 COL11A1 COL1A2 COL3A1 COL4A2 COL5A2 CXCL1 CXCL8 DEFB4A FAP FN1 G0S2 IFI6 IL1B IL6 KRT16 KRT17 LAMA3 LAMC2 LRRC15 LUM MAGEA1 MAGEA3 MFAP2 MMP1 MMP10 MMP11 MMP12 MMP3 MMP9 MYO1B NELL2 NTS OASL ODC1 PDPN PFN2 PLAU PLOD3 POSTN PPFIA1 PTK7 PXDN RBP1 SERPINE1 SLC2A3 SMOX SPARC SPP1 THY1 TNC TNFAIP3 UCHL1
